Gene lists read by software from the paper's tables and supplementary files (Rummagene). Names were converted to human gene symbols, whatever the organism studied; row order is not kept.

Genes (5): ACYP2, GAPDH, H2AX, MYC, PARP1
Column: mcr-25-0423_supplementary_table_s5_suppst5.pdf-0-Unnamed_0

Paper: PMC12757725
